Paper: PMC12416123
Source: Rummagene, which extracts columns of genes from supplementary tables. Genes are given as human symbols even where the study used another organism, and not in the table's order.

Column: LIV-45-0.nxml-TABLE_3-Entrez_gene_symbol
Genes (44): RAB27B SEMA3A ARPC1B CKB DYNLL1 PRPS2 SHMT2 COX6C PNMT NT5C3A DNAJC4 ADI1 ENO2 C3 ADH4 RNF128 TP63 OSTN HGS APLN OTC FERMT3 CKMT1A ACAA1 MPIG6B ACY1 GPC3 SSMEM1 IDH1 HERC4 VAMP3 AFP IRAK4 MX1 GLUL FCN2 ALPG ILK LIN7A ALPP UBL4A UGP2 TIMP1 XPNPEP1

Column: LIV-45-0-s001.xlsx-Table_S3-Unnamed_1
Genes (29): SMAD1 GDF11 NODAL SMAD2 ACVR1B BMP3 BMP15 BMPR2 ACVRL1 BMP4 GDF2 TGFB1 BMPR1B ACVR2B TGFB3 INHBB ACVR2A SMAD3 BMP7 SMAD4 INHBC MSTN TGFBR3 BMP6 TGFB2 BMP10 TGFBR2 BMP2 INHBA

Column: LIV-45-0-s001.xlsx-Table_S6-Table_S6_String_network_analysis_of_the_top_elevated_proteins
Genes (50): OTC ALPG ACAA1 UGP2 TGFBR2 AFP ADH4 CTNNB1 TERT XPNPEP1 TIMP1 GPC3 GLUL C4A NT5C3A ADI1 TP63 COX6C MPIG6B HGS SEMA3A DNAJC4 SHMT2 FERMT3 MSTN IRAK4 ARPC1B DYNLL1 ALPP APLN FCN2 SSMEM1 IDH1 UBL4A MX1 RAB27B RNF128 OSTN ILK VAMP3 PRPS2 HERC4 CKB TP53 C3 LIN7A PNMT CKMT1A ACY1 ENO2
